Gene lists read by software from the paper's tables and supplementary files (Rummagene). Names were converted to human gene symbols, whatever the organism studied; row order is not kept.

Genes (19): CCDC61, TINAGL1, NOC4L, ETV7, TRIM3, BPNT1, ZNF394, NAGK, PIK3IP1, FBXO31, RAD51D, MAF1, PKD1L2, TRPV4, MEGF6, GFER, CA2, PRKCG, CA5B
Column: 12859_2015_698_MOESM1_ESM.xlsx-Table_S3-Unnamed_1

Paper: PMC4559876
